Source: Rummagene, which extracts columns of genes from supplementary tables. Genes are given as human symbols even where the study used another organism, and not in the table's order.

Genes (259): ARID5B, ARNT2, ARX, ASCL1, ATF2, ATOH1, AUTS2, BARHL1, BARHL2, BAZ2B, BCKDK, BCL11A, BCL11B, BHLHE22, BNC2, BSX, CASZ1, CDCA7, CDX4, CUX2, DACH2, DBX1, DICER1, DLL1, DLX1, DLX2, DLX5, DLX6, DMAP1, EBF1, EBF3, EMX2, EN1, EN2, ESRRB, ESRRG, ETV1, EVX2, EYA1, FEZF1, FEZF2, FGF10, FGF5, FGF8, FIGN, FOXA1, FOXA2, FOXB1, FOXD3, FOXG1, FOXN3, FOXP1, FOXP2, FOXP4, FZD2, GATA3, GBX2, GLI3, GSC, GSX1, GSX2, HELT, HES1, HHEX, HLX, HMX2, HMX3, HOXA1, HOXA11, HOXA13, HOXA2, HOXA3, HOXA4, HOXA5, HOXA6, HOXA7, HOXA9, HOXB1, HOXB2, HOXB3, HOXB4, HOXB5, HOXB6, HOXB8, HOXB9, HOXC10, HOXC11, HOXC12, HOXC13, HOXC4, HOXC5, HOXC6, HOXC8, HOXC9, HOXD1, HOXD10, HOXD11, HOXD12, HOXD13, HOXD3, HOXD4, HOXD8, HOXD9, ID4, IKZF5, INSM1, IRX1, IRX2, IRX3, IRX4, IRX5, IRX6, ISL1, ISL2, JAG1, LBX1, LHX3, LHX5, LHX9, LMO1, LMO3, LMO4, LMX1B, MAB21L1, MAB21L2, MAF, MAFA, MECOM, MEIS1, MEIS2, MLLT10, MNX1, MYF6, NCOA2, NEUROD1, NEUROD6, NFIA, NFIX, NKX2-1, NKX2-2, NKX2-4, NKX2-8, NKX6-1, NOTCH1, NOVA1, NPAS3, NR2F1, NR2F2, NR4A2, NR5A2, NRIP1, OLIG3, ONECUT1, ONECUT2, OTP, OTX1, OTX2, PAX1, PAX2, PAX3, PAX5, PAX6, PAX7, PAX8, PAX9, PBX1, PBX3, PHOX2B, PIAS1, PITX2, POU3F1, POU3F2, POU3F3, POU4F1, POU4F2, POU6F2, PRDM16, PRDM6, PRDM8, PRICKLE2, PROX1, PTCH1, PTF1A, RFX4, RUNX1T1, SALL1, SATB1, SATB2, SETBP1, SHH, SHOX, SHOX2, SIM1, SIX1, SIX2, SIX3, SIX4, SIX6, SKIL, SKOR1, SMAD1, SMAD2, SMAD3, SMAD6, SOX1, SOX11, SOX14, SOX2, SOX21, SOX3, SOX4, SOX5, SOX6, SP3, SP5, SP8, ST18, STAT6, TBR1, TBX2, TBX3, TBX4, TCF12, TCF4, TCF7L2, TFAP2A, TFAP2B, TFAP2D, TLE3, TLX1, TLX3, TOX, TOX2, TOX3, TSHZ1, TSHZ2, TSHZ3, TWIST1, UNCX, VAX1, WT1, WWOX, ZBTB16, ZEB2, ZFHX3, ZFHX4, ZFPM1, ZFPM2, ZIC1, ZIC2, ZIC4, ZIC5, ZNF503, ZNF507, ZNF521, ZNF536, ZNF644, ZNF703, ZNF827
Column: gb-2009-10-4-r38-S1.xls-Target_Genes-EnsembGeneID
Caption: paper: a spreadsheet listing the gene sets used in this study (Additional data file **1**)  Additional data file 1Target genes, bystander genes, other CpG island genes (used for background) and other TF genes (used for background)  Click here for file

Genes (267): ARID5B, ARNT2, ARX, ASCL1, ATF2, ATOH1, AUTS2, BARHL1, BARHL2, BAZ2B, BCKDK, BCL11A, BCL11B, BHLHE22, BNC2, BSX, CASZ1, CDCA7, CDX4, CUX1, CUX2, DACH1, DACH2, DBX1, DICER1, DLL1, DLX1, DLX2, DLX5, DLX6, DMAP1, EBF1, EBF2, EBF3, EMX2, EN1, EN2, ESRRB, ESRRG, ETV1, EVX2, EYA1, FEZF1, FEZF2, FGF10, FGF5, FGF8, FIGN, FOXA1, FOXA2, FOXB1, FOXD3, FOXG1, FOXN3, FOXP1, FOXP2, FOXP4, FZD2, GATA3, GBX2, GLI3, GSC, GSX1, GSX2, HELT, HES1, HHEX, HLX, HMX2, HMX3, HOXA1, HOXA10, HOXA11, HOXA13, HOXA2, HOXA3, HOXA4, HOXA5, HOXA6, HOXA7, HOXA9, HOXB1, HOXB2, HOXB3, HOXB4, HOXB5, HOXB6, HOXB7, HOXB8, HOXB9, HOXC10, HOXC11, HOXC12, HOXC13, HOXC4, HOXC5, HOXC6, HOXC8, HOXC9, HOXD1, HOXD10, HOXD11, HOXD12, HOXD13, HOXD3, HOXD4, HOXD8, HOXD9, ID4, IKZF5, INSM1, IRX1, IRX2, IRX3, IRX4, IRX5, IRX6, ISL1, ISL2, JAG1, LBX1, LHX1, LHX3, LHX5, LHX9, LMO1, LMO3, LMO4, LMX1B, MAB21L1, MAB21L2, MAF, MAFA, MECOM, MEIS1, MEIS2, MLLT10, MNX1, MYF6, NCOA2, NEUROD1, NEUROD6, NFIA, NFIX, NKX2-1, NKX2-2, NKX2-4, NKX2-8, NKX6-1, NOTCH1, NOVA1, NPAS3, NR2F1, NR2F2, NR4A2, NR5A2, NRIP1, OLIG3, ONECUT1, ONECUT2, OTP, OTX1, OTX2, PAX1, PAX2, PAX3, PAX5, PAX6, PAX7, PAX8, PAX9, PBX1, PBX3, PHOX2B, PIAS1, PITX2, POU3F1, POU3F2, POU3F3, POU4F1, POU4F2, POU6F2, PRDM16, PRDM6, PRDM8, PRICKLE2, PROX1, PTCH1, PTF1A, RFX4, RUNX1T1, SALL1, SALL3, SATB1, SATB2, SETBP1, SHH, SHOX, SHOX2, SIM1, SIX1, SIX2, SIX3, SIX4, SIX6, SKIL, SKOR1, SMAD1, SMAD2, SMAD3, SMAD6, SOX1, SOX11, SOX14, SOX2, SOX21, SOX3, SOX4, SOX5, SOX6, SP3, SP5, SP8, ST18, STAT6, TBR1, TBX2, TBX3, TBX4, TCF12, TCF4, TCF7L2, TFAP2A, TFAP2B, TFAP2D, TLE3, TLX1, TLX3, TOX, TOX2, TOX3, TSHZ1, TSHZ2, TSHZ3, TWIST1, UNCX, VAX1, WT1, WWOX, ZBTB16, ZEB2, ZFHX3, ZFHX4, ZFPM1, ZFPM2, ZIC1, ZIC2, ZIC4, ZIC5, ZNF407, ZNF503, ZNF507, ZNF521, ZNF536, ZNF644, ZNF703, ZNF827
Column: gb-2009-10-4-r38-S1.xls-Target_Genes-hgnc_symbol

Genes (821): AAGAB, AASS, ABCB5, ABCC4, ABCE1, ABCG5, ABCG8, ABHD17C, ABRAXAS1, ABTB3, ACADSB, ACKR3, ACKR5, ACSL1, ACSS3, ACTRT2, ADAMTS9, ADCY7, ADGRV1, AGAP1, AGGF1, AGPAT2, AK4, AK7, AK8, AKIP1, AKIRIN1, AKTIP, ALG6, ALKAL1, ANAPC10, ANGEL1, ANGPTL2, ANGPTL3, ANKRD37, ANTXR2, ANXA2, ANXA3, AOPEP, AP3B1, AP4S1, AP5M1, ARB2A, ARHGAP10, ARHGAP15, ARHGEF16, ARMC1, ARMH1, ARPP19, ARRDC3, ARSK, ASB15, ASB18, ASB4, ASPM, ATG4C, ATOSA, ATP11A, ATP11C, ATP5F1B, ATP5F1C, ATP5MC1, ATP5MC3, ATP6V1G3, ATP8A2, ATP9B, ATXN7, BAZ2A, BCAS3, BCAT1, BCL2L10, BEST2, BET1, BMP2K, BMP3, BNIP2, BORA, BRD7, BRIP1, BTRC, BUB3, C10orf120, C10orf67, C10orf88, C11orf16, C11orf58, C14orf39, C15orf61, C19orf12, C1orf53, C3orf49, C6orf52, CACHD1, CACNA1A, CADPS, CADPS2, CALCA, CALCB, CALCOCO1, CALCOCO2, CALCR, CALML4, CALR, CAMKMT, CAMSAP1, CAMSAP2, CARD9, CASD1, CASP3, CBX3, CBX5, CCDC110, CCDC183, CCDC198, CCDC43, CCDC63, CCDC73, CCDC85C, CCNA1, CCNC, CCNE1, CCNH, CCNK, CDC50B, CDCA7L, CDIN1, CDK6, CDK8, CENPF, CENPS, CENPU, CERKL, CETN3, CFAP299, CFAP61, CFAP77, CFAP96, CFAP97, CGNL1, CHD9, CHIC1, CHIC2, CHM, CHN1, CHRNA1, CHST15, CIROZ, CIRSR, CLDN10, CLDN11, CLSTN1, CLYBL, CNDP1, CNDP2, CNOT6L, CNPY1, CNTLN, COCH, COL1A2, COMTD1, COPB1, COPZ1, COQ3, CPN2, CPVL, CPXM2, CRB1, CRNKL1, CRY1, CSTF3, CTNNBIP1, CUZD1, CXorf66, CYBRD1, CYLD, CYP19A1, CYP26C1, CYP2R1, CYP4V2, CYP7A1, CYP7B1, DAND5, DCAF17, DCDC1, DCLK1, DDX31, DDX59, DENND1B, DENND2B, DENND4A, DEPDC7, DERA, DFFA, DHPS, DHRS7, DIPK1B, DIS3, DIS3L, DLG5, DMBT1, DMXL2, DNAH11, DNAI7, DNAJB6, DNAJC19, DNAJC24, DNAJC6, DNASE2, DNLZ, DOCK7, DPCD, DPY19L3, DRC11, DYNC1I1, DYNC1I2, DZIP1, EDF1, EDNRA, EFCAB11, EFCAB7, EGF, EGFL7, EHBP1, EIF3M, EIF4E3, EIF5A2, ELOVL2, ELOVL6, ELP4, ENPEP, ENTR1, ERCC6L2, ERI3, ERICH2, ETAA1, ETFA, EXOC5, EXOC6, F9, FAH, FAM110B, FAM120B, FAM149A, FAM204A, FAM24A, FAM24B, FAM81B, FANCC, FANCL, FARSA, FARSB, FAXC, FBXL4, FBXO22, FBXW4, FBXW9, FECH, FERD3L, FGF14, FHL2, FHL3, FLT1, FLT3, FRAS1, FREM3, FTO, FUS, FXR1, G2E3, GAB1, GABRP, GAD1, GADD45GIP1, GCDH, GCNT2, GCOM1, GET3, GGACT, GJA9, GK2, GLCE, GLDN, GLRX3, GLS2, GNB5, GNG11, GNGT1, GORASP2, GPAT3, GPATCH2, GPATCH2L, GPD2, GPR12, GPR155, GPR160, GPR18, GPR183, GPR26, GPR27, GPR45, GPSM1, GRID2, GSDMD, GTF2A2, GTF3A, GTF3C4, GYPA, GYPE, HACD3, HAT1, HDAC9, HDHD2, HEATR3, HEATR5A, HECTD1, HELQ, HEPACAM2, HFM1, HHIP, HHIPL1, HIBADH, HIF1AN, HIPK3, HNRNPA1, HOOK2, HPSE, HS2ST1, HSD17B6, HSD3B7, HSPA8, HTATIP2, HTR3A, HTR3B, HTR5A, HTRA1, HVCN1, ICE2, IER2, IER3IP1, IGF1, IMMP1L, INPP5E, INSC, INSIG1, INSIG2, INTS1, INTS14, IQCH, IQUB, IRAG2, ITGA4, ITGA6, ITGB3BP, ITGB8, ITGBL1, ITIH2, ITIH5, ITPRID1, ITPRID2, JAK1, JHY, KAT8, KATNAL2, KAZALD1, KCNB2, KCNH7, KCNIP1, KCNK13, KCNK2, KCNMA1, KCNT1, KCTD3, KDR, KIAA0825, KIAA1549L, KIF11, KIF14, KIF1B, KIF23, KIN, KIT, KIZ, KTN1, LACTB2, LCN10, LCN15, LCN8, LCTL, LEO1, LIMCH1, LIN7A, LMBR1, LMOD2, LNPK, LNX2, LPCAT1, LPCAT2, LRBA, LRIT3, LRMDA, LRP12, LRP2BP, LRPPRC, LRRC15, LRRC31, LRRC34, LRRC74A, LRRC9, LRRIQ4, LSM6, LYSMD2, LYSMD3, LZIC, LZTS2, MAK, MAMDC4, MAN2B1, MAP2K1, MAP2K5, MAP3K20, MAPK6, MAPKAP1, MARCHF7, MASP2, MAST1, MBIP, MBLAC2, MCF2, MCF2L, MCHR2, MCTP1, MDFI, MDFIC, MEGF11, MEGF6, MEIOC, MELK, METAP1D, METTL8, MGMT, MGST1, MICALL2, MIP, MIPOL1, MKKS, MMAA, MMP2, MNAT1, MPPED2, MROH6, MRPL1, MRPL36, MRPL43, MRPS18C, MRPS9, MTERF2, MTFR1, MTIF3, MTX2, MVB12B, MYCBP, MYL2, MYO1A, MYO3B, MYO5A, MYO5C, MZT1, NAA11, NAA20, NAA30, NAB2, NACA, NACC1, NACC2, NALCN, NAPRT, NAV2, NBEA, NDUFA5, NDUFB8, NDUFS6, NEK7, NEMP1, NKD1, NMNAT1, NNT, NOD2, NOM1, NRG4, NRIP3, NSMAF, NUCB2, NUP37, OBI1, OLA1, OPA1, ORAI3, OTUD4, PAH, PAK1IP1, PAN3, PAPOLA, PAPOLG, PAQR3, PAQR5, PARP8, PARPBP, PAXIP1, PCCA, PCMTD1, PCNX4, PDE1A, PDE3B, PDE7A, PDE8B, PDGFRA, PDK1, PDK4, PDLIM3, PDZD7, PELI2, PEX14, PEX2, PGD, PGM1, PHC3, PHPT1, PIBF1, PIK3C2A, PIK3CD, PKIA, PLEKHA1, PLEKHA7, PLEKHF1, PMCH, PMPCA, PNISR, POLL, POLR1D, POLR3B, POLR3G, PON1, PON2, PON3, POP4, PPFIA2, PPM1A, PPM1B, PPM1D, PPP1CC, PPP1R1C, PPP1R3A, PPP1R9A, PPP2R3B, PPTC7, PRAC1, PRDX2, PREPL, PRIM1, PRIMPOL, PRKCH, PRKCI, PRKD1, PRKG2, PRMT3, PRMT9, PROK2, PRRG4, PRSS36, PRSS53, PRSS8, PSD4, PSMA1, PSMD14, PSMD6, PSMG3, PSTK, PTGES3, PTGR3, PTPN14, PTPRC, PTPRN2, PTPRQ, PTPRZ1, QSER1, QSOX2, QTMAN, RAB11A, RAB11FIP2, RABL6, RAD23A, RALGAPA2, RALGPS1, RANBP17, RAPGEF4, RAPGEF5, RASA1, RASGEF1B, RASL11A, RAVER2, RB1CC1, RBL2, RBM33, RBM48, RBMS2, RBP7, RCN1, RDH16, RERGL, RHBDL2, RHPN1, RIC8B, RNASEH2A, RNF133, RNF145, RNF220, RNF32, RNF6, ROR1, RPGRIP1L, RPL21, RPL22L1, RPL27A, RPL4, RPLP1, RPS13, RPS3A, RPS6KC1, RRAGC, RRAS2, RSRC1, RTBDN, RTN1, SAMD7, SAMD8, SAMD9, SAMD9L, SAMSN1, SCAPER, SCD, SCFD1, SCG3, SCRN3, SCUBE2, SDCBP, SDR9C7, SEC16A, SEC31B, SEC62, SELENOF, SEM1, SEMA4G, SETD1A, SETD3, SFMBT2, SGCE, SGPP2, SH2B2, SH3D19, SH3GL2, SHISA2, SHTN1, SKAP1, SKAP2, SKIC3, SKIDA1, SKOR2, SLC10A7, SLC13A1, SLC15A5, SLC24A1, SLC25A12, SLC25A13, SLC25A21, SLC25A33, SLC25A4, SLC2A2, SLC35F4, SLC38A6, SLC3A1, SLC4A10, SLC6A2, SLC6A5, SLC7A14, SLF1, SLF2, SLX4IP, SMARCA5, SMARCAD1, SMIM21, SMUG1, SMYD2, SNAPC5, SNTN, SNX10, SNX20, SNX25, SOHLH2, SORBS2, SPACA7, SPACA9, SPART, SPATA17, SPRYD4, SRBD1, SRD5A3, SRM, SSTR1, ST8SIA3, STK33, STRN3, STX10, STX1B, STX4, SYCE2, SYCP2L, SYNPR, TAC3, TAF3, TANC1, TARDBP, TAS2R16, TAX1BP1, TBC1D5, TBCA, TCP11L1, TCTN1, TDP1, TENT4B, TFPI2, TGFBRAP1, THOC7, TIPE3, TIPIN, TLK1, TLR3, TM2D1, TM9SF2, TMEM14B, TMEM14C, TMEM161B, TMEM165, TMEM184A, TMEM184C, TMEM201, TMEM260, TMEM263, TMEM266, TMEM53, TMEM9B, TMOD2, TMOD3, TMPRSS5, TMTC4, TNIK, TNPO2, TPRG1L, TRAM1, TRIM66, TRIM72, TRIQK, TRIR, TRMT1, TRMT5, TRPA1, TSC1, TSLIG2, TTC14, TTC29, TTC6, TTLL6, TUBGCP3, TWNK, UACA, UBAC1, UBAC2, UBE2E3, UBE2U, UBE2Z, UBE3C, UBE4B, UBXN2B, UFSP2, URAD, URI1, USH2A, USP1, USP12, USP28, USP38, USP45, UTP11, VASH1, VDAC2, VKORC1, VPS41, VPS50, VRK1, VRK2, VTI1A, WASF3, WASL, WDPCP, WDR41, WDR83, WDR83OS, WDSUB1, WIPF1, WNT8B, WRAP73, XRN2, YTHDF3, ZBED3, ZC2HC1A, ZC3H18, ZC3H3, ZCCHC7, ZFAND2A, ZNF407, ZW10, ZWILCH
Column: gb-2009-10-4-r38-S1.xls-Bystanders-EnsemblGeneID

Genes (852): ADNP, AEBP2, AHR, AHRR, AIRE, ALX3, ALX4, AR, ARHGAP35, ARID3A, ARNT, ASCL2, ASH1L, ATF1, ATF3, ATF4, ATF5, ATF6, ATF7, BACH1, BARX1, BARX2, BATF, BATF2, BBX, BCL6, BCL6B, BCLAF1, BHLHA15, BHLHE40, BHLHE41, BMAL1, BMAL2, BNC1, BPTF, CAMTA2, CBFB, CDC5L, CDX1, CDX2, CEBPB, CEBPE, CEBPG, CEBPZ, CERS3, CIC, CIZ1, CLOCK, CREB1, CREB3, CREB3L1, CREB3L2, CREB3L3, CREB3L4, CREBL2, CREBZF, CREM, CTCF, CXXC1, DBP, DDIT3, DEAF1, DLX3, DLX4, DMRT2, DMRT3, DMRTA1, DMRTB1, DMRTC2, DMTF1, DPF1, DPF2, DR1, DRAP1, E2F1, E2F2, E2F3, E2F4, E2F5, E2F6, E4F1, EGR1, EGR2, EGR3, EGR4, EHF, ELF1, ELF2, ELF3, ELF4, ELF5, ELK1, ELK3, EMX1, EOMES, EPAS1, ERF, ERG, ERVK3-1, ESR1, ESR2, ESRRA, ESX1, ETS1, ETS2, ETV2, ETV3, ETV4, ETV6, ETV7, EZH1, EZH2, FEV, FIZ1, FLI1, FOS, FOSB, FOSL1, FOSL2, FOXA3, FOXC1, FOXE1, FOXF2, FOXH1, FOXJ1, FOXJ2, FOXJ3, FOXK2, FOXL1, FOXL2, FOXM1, FOXN2, FOXN4, FOXP3, FOXQ1, GABPA, GAS7, GATA1, GATA2, GATA4, GATA5, GATA6, GBX1, GFI1, GFI1B, GLI1, GLIS1, GLIS2, GLIS3, GMEB1, GMEB2, GON4L, GPN1, GRHL1, GRHL2, GRHL3, GTF2IRD1, GZF1, HAND1, HBP1, HES2, HES4, HES5, HES7, HEY1, HEY2, HEYL, HIF1A, HIF3A, HINFP, HIVEP1, HIVEP2, HIVEP3, HLF, HNF4A, HOXB13, HSF1, HSF2, HSF5, ID1, ID2, ID3, IFI16, IKZF2, IKZF3, IKZF4, IRF1, IRF2, IRF3, IRF4, IRF5, IRF6, IRF7, IRF8, ISX, JUN, JUNB, JUND, KLF1, KLF10, KLF11, KLF12, KLF13, KLF15, KLF16, KLF2, KLF3, KLF4, KLF5, KLF6, KLF7, KLF8, KLF9, LBX2, LCOR, LCORL, LEF1, LHX6, LHX8, LMX1A, LYL1, LZTR1, MAFF, MAFG, MAX, MAZ, MEF2A, MEF2D, MEIS3, MEOX2, MESP2, MGA, MIDEAS, MIER1, MIER3, MIXL1, MKX, MLLT1, MLLT3, MLX, MLXIP, MLXIPL, MNT, MSX1, MSX2, MTF1, MXD1, MXD4, MXI1, MYB, MYBL2, MYC, MYCL, MYCN, MYF5, MYNN, MYOD1, MYOG, MYT1L, MZF1, NANOG, NEUROD2, NEUROD4, NEUROG1, NEUROG3, NFATC2, NFATC3, NFATC4, NFE2, NFE2L1, NFE2L2, NFE2L3, NFIC, NFIL3, NFKB1, NFKB2, NFX1, NFYA, NFYB, NFYC, NHLH1, NHLH2, NKRF, NKX2-5, NKX3-1, NPAS1, NPAS2, NR0B1, NR1D1, NR1D2, NR1H2, NR1H3, NR1H4, NR1I2, NR1I3, NR2C1, NR2C2, NR2E1, NR2F6, NR3C1, NR3C2, NR4A1, NR4A3, NR5A1, NR6A1, NRF1, NRL, NSD2, OSR2, OVOL1, OVOL2, PATZ1, PAX4, PBX2, PBX4, PDX1, PEG3, PHF20, PHOX2A, PHTF1, PIAS2, PITX1, PKNOX1, PLAG1, PLAGL1, PLAGL2, POU2F1, POU2F2, POU2F3, POU4F3, POU6F1, PPARA, PPARD, PPARG, PRDM10, PRDM12, PRDM15, PRDM2, PRDM4, PRDM5, PREB, PRRX1, PRRX2, RARA, RARG, RAX, RBAK, RBPJ, RBPJL, RCOR1, RCOR2, RCOR3, REL, RELA, RELB, RERE, REST, RFX1, RFX2, RFX3, RFX5, RFX7, RFXANK, RLF, RORC, RREB1, RUNX3, RXRA, RXRB, RXRG, SALL2, SCRT2, SIX5, SKI, SMAD4, SMAD5, SMAD9, SNAI1, SNAI2, SNAI3, SNAPC4, SOHLH1, SOX10, SOX12, SOX13, SOX15, SOX17, SOX18, SOX30, SOX7, SOX8, SOX9, SP1, SP110, SP2, SP4, SP6, SPI1, SREBF1, SREBF2, SRF, SRY, STAT1, STAT2, STAT3, STAT4, STAT5A, STAT5B, SYNGAP1, TAL1, TBX1, TBX15, TBX21, TBX22, TBX5, TBX6, TBXT, TCF15, TCF19, TCF20, TCF21, TCF7, TCF7L1, TCFL5, TEAD2, TEAD3, TEAD4, TEF, TFAM, TFAP2C, TFAP2E, TFAP4, TFCP2, TFCP2L1, TFDP1, TFDP2, TFE3, TFEB, TGIF1, THRA, THRB, TLX2, TMF1, TNXB, TOE1, TP53, TP73, TRERF1, TSC22D1, TSC22D2, TSC22D3, TSC22D4, UBP1, UBTF, USF1, USF2, UTF1, VAX2, VDR, VEZF1, WIZ, XBP1, YBX1, YBX3, YY1, ZBED4, ZBTB1, ZBTB10, ZBTB11, ZBTB12, ZBTB14, ZBTB17, ZBTB2, ZBTB21, ZBTB24, ZBTB25, ZBTB26, ZBTB3, ZBTB33, ZBTB34, ZBTB35, ZBTB37, ZBTB38, ZBTB39, ZBTB4, ZBTB40, ZBTB41, ZBTB43, ZBTB44, ZBTB45, ZBTB46, ZBTB48, ZBTB49, ZBTB7A, ZBTB7B, ZBTB8A, ZEB1, ZFP1, ZFP14, ZFP2, ZFP28, ZFP3, ZFP30, ZFP36L2, ZFP37, ZFP41, ZFP42, ZFP69, ZFP69B, ZFP82, ZFP91, ZFX, ZFY, ZHX1, ZHX2, ZHX3, ZIK1, ZKSCAN1, ZKSCAN2, ZKSCAN3, ZKSCAN4, ZKSCAN5, ZKSCAN7, ZKSCAN8, ZMAT3, ZNF100, ZNF101, ZNF107, ZNF112, ZNF114, ZNF12, ZNF121, ZNF132, ZNF133, ZNF135, ZNF136, ZNF138, ZNF14, ZNF140, ZNF141, ZNF142, ZNF143, ZNF146, ZNF148, ZNF154, ZNF155, ZNF16, ZNF160, ZNF165, ZNF169, ZNF17, ZNF174, ZNF175, ZNF18, ZNF180, ZNF181, ZNF182, ZNF184, ZNF189, ZNF195, ZNF197, ZNF20, ZNF200, ZNF202, ZNF205, ZNF207, ZNF212, ZNF213, ZNF214, ZNF215, ZNF219, ZNF22, ZNF222, ZNF226, ZNF227, ZNF23, ZNF232, ZNF233, ZNF235, ZNF239, ZNF24, ZNF248, ZNF25, ZNF250, ZNF251, ZNF254, ZNF256, ZNF26, ZNF263, ZNF264, ZNF266, ZNF267, ZNF268, ZNF273, ZNF274, ZNF275, ZNF276, ZNF28, ZNF280D, ZNF282, ZNF283, ZNF286A, ZNF287, ZNF292, ZNF296, ZNF3, ZNF300, ZNF304, ZNF311, ZNF317, ZNF318, ZNF319, ZNF32, ZNF322, ZNF324, ZNF331, ZNF333, ZNF334, ZNF335, ZNF337, ZNF33A, ZNF33B, ZNF341, ZNF343, ZNF347, ZNF35, ZNF354A, ZNF354B, ZNF354C, ZNF358, ZNF365, ZNF366, ZNF37A, ZNF382, ZNF383, ZNF384, ZNF394, ZNF395, ZNF396, ZNF397, ZNF398, ZNF408, ZNF41, ZNF410, ZNF414, ZNF415, ZNF416, ZNF417, ZNF418, ZNF419, ZNF420, ZNF425, ZNF426, ZNF429, ZNF43, ZNF430, ZNF431, ZNF433, ZNF436, ZNF438, ZNF44, ZNF440, ZNF441, ZNF442, ZNF443, ZNF444, ZNF445, ZNF446, ZNF449, ZNF45, ZNF451, ZNF454, ZNF460, ZNF461, ZNF467, ZNF468, ZNF470, ZNF471, ZNF473, ZNF48, ZNF480, ZNF483, ZNF484, ZNF485, ZNF490, ZNF491, ZNF493, ZNF496, ZNF497, ZNF500, ZNF501, ZNF502, ZNF510, ZNF511, ZNF513, ZNF514, ZNF517, ZNF519, ZNF524, ZNF526, ZNF527, ZNF528, ZNF529, ZNF530, ZNF532, ZNF540, ZNF543, ZNF544, ZNF546, ZNF547, ZNF549, ZNF551, ZNF552, ZNF554, ZNF555, ZNF556, ZNF557, ZNF559, ZNF561, ZNF562, ZNF563, ZNF565, ZNF566, ZNF567, ZNF568, ZNF569, ZNF57, ZNF570, ZNF571, ZNF572, ZNF573, ZNF574, ZNF575, ZNF576, ZNF577, ZNF580, ZNF582, ZNF583, ZNF584, ZNF585A, ZNF586, ZNF587, ZNF589, ZNF592, ZNF593, ZNF596, ZNF597, ZNF599, ZNF600, ZNF605, ZNF606, ZNF607, ZNF609, ZNF610, ZNF613, ZNF614, ZNF615, ZNF616, ZNF618, ZNF619, ZNF620, ZNF621, ZNF622, ZNF624, ZNF626, ZNF627, ZNF628, ZNF629, ZNF639, ZNF641, ZNF646, ZNF648, ZNF649, ZNF652, ZNF653, ZNF654, ZNF655, ZNF66, ZNF660, ZNF662, ZNF664, ZNF665, ZNF667, ZNF668, ZNF669, ZNF671, ZNF672, ZNF675, ZNF677, ZNF678, ZNF680, ZNF681, ZNF682, ZNF683, ZNF684, ZNF687, ZNF689, ZNF691, ZNF692, ZNF695, ZNF696, ZNF7, ZNF70, ZNF700, ZNF701, ZNF704, ZNF706, ZNF707, ZNF708, ZNF71, ZNF710, ZNF711, ZNF713, ZNF714, ZNF74, ZNF746, ZNF749, ZNF75A, ZNF75D, ZNF76, ZNF77, ZNF771, ZNF777, ZNF785, ZNF79, ZNF81, ZNF83, ZNF84, ZNF85, ZNF875, ZNF90, ZNF91, ZNF92, ZNF98, ZNFX1, ZSCAN1, ZSCAN10, ZSCAN12, ZSCAN16, ZSCAN18, ZSCAN2, ZSCAN20, ZSCAN21, ZSCAN22, ZSCAN25, ZSCAN26, ZSCAN29, ZSCAN32, ZSCAN5A, ZSCAN9, ZXDC, ZZZ3
Column: gb-2009-10-4-r38-S1.xls-Background_other_TFs-EnsemblGeneID

Paper: PMC2688929
